Paper: PMC8665929
Source: Rummagene, which extracts columns of genes from supplementary tables. Genes are given as human symbols even where the study used another organism, and not in the table's order.

Column: 41420_2021_778_MOESM4_ESM.xlsx-Deg_result-Supplementary_Table_1_The_dyregulated_genes_of_Hep3B_cells_under_hypoxia_condition_compared_with_normoxia_condition
Caption: a liver cancer cell line Hep3B was exposed to normoxia (20% O2) or hypoxia (**1**)  Supplementary Table 1
Genes (223): HLF PPP4R4 HTRA3 RRP15 PRLR WDR36 PLOD2 PKM PIK3AP1 SEC31B ZBTB25 JUN PNPT1 ACADSB ABCA1 MGST1 NRXN3 VEGFA DZIP1L PPP2CA CCDC117 UTP20 MEGF8 TFB1M WSB1 ATF7IP ZBTB1 CBLN2 FHDC1 GCSH TMT1A DEPTOR CGNL1 RABGGTB CPOX PIWIL4 SLC25A15 DDX41 SLC5A12 SUDS3 DOK3 LTBR BORCS5 ARHGEF38 PSTPIP2 NOLC1 ANKRD37 RCC1 ARHGEF3 NR5A2 ARHGAP45 TNS1 POLR3G NCOA7 AREL1 PA2G4 GCH1 HSPA8 LOX SLC25A5 FARSB PTPRH RBBP8 LGI4 SPTLC3 ANKMY2 SLC35D4 YARS2 CXCL5 PDK3 GMFB SPATA6 KAT14 GLUD2 ALDH1A1 CTSC METTL1 NAA38 EHF ETS2 RPP25L NSUN6 DHTKD1 PSMD14 FUNDC2 RNF152 ADAT2 RORA EIF3J TFPI FBXO30 NAA25 SLC5A6 RPL23 RFX7 CCNC TCP11L2 ZNF174 PRG2 ZNF267 IQGAP2 LSM3 FAM162A ATP10D SNF8 NDRG1 MBNL3 RIMKLA GTF2H3 MRPS12 ALDH1B1 ME2 RASAL2 MESP1 GAR1 LNPK ATF7IP2 FAM153A INSIG2 ZNF552 BPIFA3 SOD1 PIGL SPHK1 CER1 PIGZ SRSF8 LDHA PIGW ERRFI1 MAGOHB AHR PUM3 ADCK1 TMEM38B UPK1A PFN2 EIF2AK4 SCN11A CSE1L CA9 KLF7 SLC25A36 PDP2 PDK1 METAP2 HPS3 LYSMD4 CANT1 ISG20L2 PNP MMACHC HILPDA INSIG1 DNAAF2 HSD17B12 P4HA2 LMLN PTPN14 PFKFB3 GPR160 CLUH MAFK PDF JAML NAV2 DSE ZNF654 MRPL11 PYCR3 NEBL SLC30A7 TMEM126B BNIP3L P4HA1 NUFIP2 GRTP1 SOX2 PAG1 SESN3 WNK4 TIPE1 ACSL4 LTN1 BAZ1A DDIT4 ABCE1 SAT1 CGGBP1 WDR75 NUP98 NUP35 ARHGAP21 HYOU1 MAOA KDM3A DKK1 GART POLR2K PDE3A GHITM TMEM45A BICDL1 COA7 FOSL2 BDKRB1 METTL21A GSTA4 UQCRB IFI30 ENO1 STC2 ANKZF1 SDCBP2 CCT4 COPS2 MRPL35 ITPR2 EPB41L4B MEIOB VLDLR CAT SERPINE1
